Paper: PMC12376697
Source: Rummagene, which extracts columns of genes from supplementary tables. Genes are given as human symbols even where the study used another organism, and not in the table's order.

Column: ADVS-12-e01042-s003.xlsx-Supplementary_Table_2-Unnamed_1
Genes (41): RBM7, HNRNPC, SLTM, RBM27, PCBP2, XRN2, DDX54, HNRNPA1, HNRNPK, U2AF1, ELAVL1, HNRNPU, YTHDF2, IGF2BP3, EIF4G2, HNRNPA2B1, IGF2BP1, TRA2B, DAP3, PRPF8, SSB, TARDBP, CNBP, RNPS1, LIN28B, RBM47, U2AF2, PTBP1, TAF15, NONO, CSTF2T, RBM4, SRSF1, SRSF7, FAM120A, GTF2F1, SAFB2, EWSR1, FMR1, MBNL1, FUS

Column: ADVS-12-e01042-s003.xlsx-Supplementary_Table_2-Unnamed_2
Genes (130): ZNF326, RBM4B, YBX2, CELF4, ANKHD1, FXR1, BOLL, KHSRP, ENOX1, ZFP36, U2AF2, EIF4G2, RBFOX3, RBM23, FXR2, ESRP1, RBM45, IGF2BP3, YBX1, SRSF2, CELF6, HNRNPK, TIA1, KHDRBS2, PCBP2, SRSF4, DAZ3, UNK, MBNL1, NUP42, SRSF5, SRSF1, CELF5, A1CF, ZC3H14, PUM1, G3BP2, PCBP3, CPEB4, SNRPA, HNRNPH2, PUM2, HNRNPDL, DAZAP1, NOVA1, ESRP2, FMR1, RALY, ZNF638, HNRNPF, HNRNPA1L2, HNRNPH1, QKI, RBMS2, EWSR1, TRA2A, PABPN1L, ELAVL4, PABPN1, PABPC1, PABPC3, SNRNP70, PABPC5, HNRNPC, LIN28A, RBFOX2, PTBP3, PTBP1, HNRNPD, TRNAU1AP, CNOT4, HNRNPA2B1, RBFOX1, PPRC1, TARDBP, KHDRBS3, ZC3H10, CPEB2, RC3H1, MSI1, HNRNPCL1, FUS, PABPC4, SFPQ, RBM6, SRSF8, CELF1, SF1, HNRNPA0, SRSF10, SRSF7, TAF15, RBM22, RBMS1, HNRNPA1, RBM47, SRSF9, KHDRBS1, TUT1, HNRNPLL, PRR3, RBM46, PCBP1, RBM24, SRSF11, RBM4, IGF2BP1, RBM3, RBM38, CPEB1, RBM28, MATR3, HNRNPL, RBM25, HNRNPM, ILF2, FUBP3, HNRNPU, IGF2BP2, SART3, RBM41, ZCRB1, SAMD4A, PUF60, RBMS3, PCBP4, RBM42, RBM15B, RBM5, FUBP1

Column: ADVS-12-e01042-s003.xlsx-Supplementary_Table_2-Unnamed_3
Genes (356): TAF15, LARP7, FOXA2, ZNF143, RFX2, TBL1X, CBX2, GATA2, SF3B1, TP63, GMEB2, RUNX1T1, TBXT, ESRRA, U2AF2, STAG1, SMARCC1, CHD7, TEAD4, HMGN3, FOXP2, RUNX1, CTCFL, SOX2, ESR1, ZNF281, CTCF, EIF4G2, FOSL2, YWHAG, ZNF384, USF1, KHSRP, EP300, CTNNB1, AGO1, FAM120A, KAT5, CEBPA, HDAC2, CDX2, REST, MED1, DDX3X, ERCC6, DDX54, ZBTB7B, NSD2, NFIC, MRE11, MNT, CREB1, CHD8, AARS1, WRNIP1, XRN2, NIPBL, ELF4, SRF, ETS2, SLTM, IGF2BP3, IRF1, E2F1, GNL3, GABPA, BCLAF1, ATF2, FIP1L1, SPIB, FXR1, NR2F2, NKX2-1, NONO, TARDBP, NKX2-2, FOXA1, MXI1, SSB, E2F7, CEBPZ, NEUROD2, CASP8AP2, FOXG1, GLI3, TAF7, NR2F1, NFKB2, UPF1, RING1, ZFP42, ARID3A, POU2F2, SMC3, ARNT, PHF20, THAP11, USF2, MAFK, ZBTB24, SP1, CDK6, HOXA4, NFE2, MYOD1, NFKB1, HES4, KAT2B, CTBP2, ETV1, UBN1, KLF9, SMAD2, CBX5, SIN3A, BCL3, MAFF, STAT3, FMR1, SPI1, ZEB1, SRSF1, HNF4G, MED12, PGR, NCOR1, ETV7, BRCA1, SIRT6, GEMIN5, CHD4, BHLHE40, HIF1A, EGR1, CUX1, MBD4, HINFP, POU5F1, KDM1B, YY1, KLF11, ASCL1, GATA4, CBFB, MBD3, NCOR2, TCF12, DGCR8, FOS, RBM47, EZH1, CCNT2, CHD1, POLR2A, SMAD4, SF3B4, NR3C1, KLF4, SMARCA4, TAF1, BRD1, IGF2BP1, AR, RBM15, GREB1, NANOG, TFE3, SAFB2, YTHDF2, NKX2-3, HOXC6, STAG2, NRF1, E2F3, CBX3, CENPA, RELA, CSTF2, BACH1, SREBF1, CREB3L4, NFAT5, EHF, ELF3, ID2, DHX30, RFX5, HOXC9, SMAD1, TBP, RBM27, CEBPB, JUN, ZNF552, TNRC6A, OTX2, SUMO2, UBTF, ASF1A, STAT5A, CEBPD, CSTF2T, HOXA13, ZNF83, PHF8, SP4, DROSHA, SUZ12, LSM11, LMO2, RXRA, VEZF1, HOXA6, ESR2, LARP4, SMARCB1, SPDEF, ZNF598, NPM1, TCFL5, RUNX3, EGLN2, UCHL5, EFTUD2, ZKSCAN1, YTHDF3, ERG, BCL6, E2F8, JUND, NPAT, KLF5, AUH, ELAVL1, ERCC3, PATZ1, MAX, ASCL2, LIN28B, AKAP8L, DLX1, CREM, ZNF407, EBF1, RFX1, BARHL1, HNRNPC, EGR2, TP53, HNF4A, TNF, CAMTA2, TRIM28, ZNF750, DLX6, CHD2, E2F2, ELF1, NFATC1, CCDC180, SMAD3, KDM5A, PUM2, CPSF6, MZF1, FOXM1, TCF4, RBM39, DDX42, MIXL1, KDM4A, GATA1, LYL1, ETS1, E2F6, HAND1, RCOR1, PPARG, CLOCK, SAP30, MYC, OVOL2, HOXA5, LHX2, EIF4A3, ZBTB33, ZNF263, FUS, TCF7L2, PTBP1, PROX1, PML, BRD4, HDAC6, TAL1, VDR, FOXD2, MSI2, RBBP5, GMEB1, MYBL2, RBCK1, SNAI2, SMC1A, SETDB1, PSIP1, CDK8, ERCC2, EOMES, RAD21, HCFC1, KDM5B, TBX3, PAX5, EZH2, TFAP2C, ABCC9, NISCH, LEF1, CREBBP, GTF2F1, MITF, MECOM, TAF3, IRF4, ZNF250, ZBTB7A, FOXP1, ELK1, STAT1, HIRA, BCOR, GATA3, E2F4, RBFOX2, ADAR, GATA6, ATF3, MEF2C, HEY1, DBP, MTA3, MAZ, KLF1, HDAC1, ZFX, EWSR1, HOXA1, ZBED4, ADNP, GPS2, HNF1B, IRF3, GLI2, DEK, ATOH1

Column: ADVS-12-e01042-s003.xlsx-Supplementary_Table_2-Unnamed_4
Genes (7): FUS, TAF15, HNRNPC, U2AF2, SRSF1, IGF2BP3, IGF2BP1
